Paper: PMC10041669
Source: Rummagene, which extracts columns of genes from supplementary tables. Genes are given as human symbols even where the study used another organism, and not in the table's order.

Column: media-2.xlsx-DEE_NONSYNONYMOUS-GENE
Genes (20): ADAMTSL4, CUBN, DNAH3, FASN, FAT4, HEPHL1, HMCN1, HSPG2, IFT172, LRP5, LYST, MASP1, MYH4, NAV1, OBSCN, PCK2, PDZD2, PPL, SBF1, TNC

Column: media-2.xlsx-NAFE_NONSYNONYMOUS-TERM
Genes (71): A2ML1, ACAN, ADD1, AGL, AHDC1, AHNAK, AHNAK2, ALPK3, ANO5, ATM, ATP10A, ATP12A, ATP2C2, ATP8B2, BCAT2, CACNA1S, CHD1L, CNGB3, COL6A3, CSMD2, CUL9, DCHS2, DGCR2, DGKG, DST, EEFSEC, FANCI, FBN2, FLNA, FOCAD, HAL, HEATR1, HEPHL1, HMCN1, HPS5, HSPG2, ITGA11, ITPRIPL1, KIAA1755, KMT2D, LAMA1, LAMA3, LAMC3, LYST, MADD, MCPH1, MDN1, MYH11, MYOM2, NRAP, NUMA1, OBSCN, PDE4DIP, PDZD2, PEG3, PHRF1, PIGQ, PLEC, PLK3, POLE, PTK7, RARS2, RIMS1, SCN10A, SLC12A3, SLC25A23, STAB1, SULF1, TYRO3, USH2A, USP36

Column: media-2.xlsx-GGE_NONSYNONYMOUS-TERM
Genes (32): AHNAK, AHNAK2, ALPK2, ANK1, ASXL3, B4GALNT3, BCLAF1, CDK5RAP2, CELSR2, DNAH1, FRAS1, FYCO1, HSPG2, INSC, MED13, MMP14, MSH6, MYOM2, NLRP8, PHKB, PLCD1, PLEC, POLE, RIF1, ROR2, SLC6A13, SZT2, TMTC2, TNC, TNS1, USH2A, XIRP1
